Paper: PMC11361960
Source: Rummagene, which extracts columns of genes from supplementary tables. Genes are given as human symbols even where the study used another organism, and not in the table's order.

Column: fphar-15-1446244.nxml-TABLE_3-Target
Genes (6): IL13, CCL2, IL10, IL2, IL6, IL4
